Paper: PMC4148122
Source: Rummagene, which extracts columns of genes from supplementary tables. Genes are given as human symbols even where the study used another organism, and not in the table's order.

Column: oncotarget-05-5065-s001.xls-Table_S1-ogs; oncotarget-05-5065.nxml--Unnamed_0
Caption: SNVs, indels and known polymorphisms, we identified 37 genes, harboring 142 somatically point mutations (**Supplementary Table 1**)
Genes (37): CSMD3, ETV6, UNC80, KLHL14, ZFHX4, MYH4, DST, ABCC8, H1-4, IRF4, ETS1, C10orf71, H1-3, ACTG1, MPEG1, CD79B, THBS4, OSBPL10, TBC1D4, PIM1, MUC16, CD37, IRF2BP2, ADAMTS5, TBL1XR1, SLC2A12, EBF1, H2AC6, PRKCD, SALL3, MYD88, HMCN1, OBSCN, BTG1, MIF4GD, MEP1B, IGLL5

Column: oncotarget-05-5065-s001.xls-Table_S2-Gene
Caption: SNVs, indels and known polymorphisms, we identified 37 genes, harboring 142 somatically point mutations (**Supplementary Table 1**)
Genes (6): IRF4, IRF2BP2, TBL1XR1, ETV6, EBF1, PIM1

Column: oncotarget-05-5065-s001.xls-Table_S3-Gene
Caption: SNVs, indels and known polymorphisms, we identified 37 genes, harboring 142 somatically point mutations (**Supplementary Table 1**)
Genes (8): IRF4, CD79B, ETV6, TBL1XR1, MYD88, EBF1, IRF2BP2, PIM1
